Paper: PMC8898985 (part 4 of 12)
Source: Rummagene, which extracts columns of genes from supplementary tables. Genes are given as human symbols even where the study used another organism, and not in the table's order.

Column: NIHMS1734801-supplement-1734801_Supp_table.xlsx-5B-Hypothalamic_Oxt_Avp_medium_Th_and_PDYN_and_Neuron
Caption: at WiCell confirmed normal karyotype of all donor lines. Donor meta-data are included in **Supplementary Table 1A**
Genes (124): ABRA ADAMTS12 ADGRF3 ALX4 AMT ANG ANKK1 ARHGEF33 ASCL4 ASF1B BHLHA15 BLK BTC C1RL CACNA1S CASP1 CCKAR CD109 CD4 CELA1 CENPN CERCAM CFAP157 CHTF18 CLEC18A CMBL COX7A1 CPA4 CPZ CRYBB3 CYP11B1 DAPL1 DCT DERL3 DMKN DTHD1 EFHC2 ELK4 EXD1 FAM114A1 FBP1 FGF22 FKBP11 FUT7 GLP1R GNAT2 GPC3 GPC5 HEATR9 HRH1 HS3ST3A1 IFNE INSM2 ISG20 JCHAIN KCNE4 KLKB1 LGR6 LOXL1 LY6G6F LY96 MAP3K6 MDFIC MORN3 MOV10 MRO MXD3 MYH15 MYL7 NEU4 NFKB2 NLRC3 NNMT NTN4 NUP210L OPRM1 OXT PALM3 PCDHA1 PCSK1 PDYN PELI3 PIRT PLPP4 PNMA5 PPM1J PROCR PRPH PRR29 PTGER4 QPRT RAB3IL1 RASA4 RASSF7 ROM1 ROPN1L RXFP3 SAPCD1 SBK3 SEC14L3 SIM1 SKA1 SLC2A5 SLC37A2 SLC67A1 SMIM3 SSC5D SSTR4 STK32A SUSD5 TCTN1 TEX26 TFCP2L1 TKFC TMEM45B TNFRSF9 TPCN2 TYRP1 WDFY4 WNT9B XRCC2 ZBTB7C ZP3 ZRANB3

Column: NIHMS1734801-supplement-1734801_Supp_table.xlsx-5B-Hypothalamic_Per2_circadian_SCH_Neuron
Caption: at WiCell confirmed normal karyotype of all donor lines. Donor meta-data are included in **Supplementary Table 1A**
Genes (133): A4GALT ACER2 ACTRT3 ADAMTS9 ADNP2 AMOT ARHGEF5 ATP6V1C2 AURKC B4GALNT2 CABP4 CABP5 CACNA1F CARD11 CCDC102A CCDC116 CCDC169 CDCA7L CFAP70 CIITA CIMIP2A CLHC1 CRADD CREB3L3 CRYGA CYB5R2 CYP24A1 CYS1 DIAPH3 DLGAP5 DOK7 EOMES EPHA1 EPS8L1 ERICH4 ESR2 ETV4 FANCD2OS FIBIN GABRR1 GARIN1A GLIPR1 GOLT1A GPATCH3 GPHA2 GPHB5 GRB7 GTSE1 HABP2 HCN4 HFM1 HHEX HOXA4 HYAL3 HYDIN IL10 IL1RN INSL5 INSM2 ITGA2B ITGA5 ITGAX ITGB7 JCHAIN KCNK12 KCNK7 KLB KLRG1 KRTCAP3 LIPG LNX2 LRRC32 LRRN4 LRRN4CL MOCOS MTFR2 MUC2 MYOM3 NAIF1 NLRC3 NR0B1 NR0B2 OLIG3 OPN4 P4HA3 PAPSS2 PASK PCDHA11 PER2 PLB1 PPP1R17 PPP1R3A PRR29 PSD4 PSMB11 RAG1 RASA4 RASGRP4 RHBDL2 RILP RINL RIPK2 RNLS RTP1 RUNX3 SAMD3 SCARA5 SCEL SCNN1A SCUBE2 SEBOX SEC16B SFRP4 SGCG SHMT1 SLC1A7 SPEF2 STYK1 SYT10 TBX1 TEKT2 TGM6 THNSL2 TNFRSF8 TOR3A TRIM31 TSSK4 UBXN10 UCN UNC45B USH1C VIPR2 ZFYVE9

Column: NIHMS1734801-supplement-1734801_Supp_table.xlsx-5B-Hypothalamic_Pmch_Neuron
Caption: at WiCell confirmed normal karyotype of all donor lines. Donor meta-data are included in **Supplementary Table 1A**
Genes (139): ABCA4 ABCG8 ADGRD1 ADGRF5 ADORA2B ADRA2A AGBL2 AMIGO2 APOA2 AQP11 ARSI BCAM BEST1 BPIFC BRIP1 BTBD16 C1RL CARTPT CASR CCDC38 CD302 CDA CDH19 CDKN3 CDO1 CFAP58 CFTR CHEK2 CLDN17 COL20A1 COX7A1 CPXM2 CRACR2B CRYBA4 DEPTOR DPEP1 DRAM1 DRC10 E2F2 ECHDC3 ECM2 EFCAB11 EGF ELK4 ENGASE EPS8L3 ESYT3 FABP12 FAM219A FGL1 FKBP11 FSD2 FST GINS2 GPR135 GPR39 GPR83 HAS2 HNF4G HOGA1 HS6ST3 IKBKE INSRR JADE3 KCNA10 KLHL3 KLRG1 KNTC1 LHCGR LHFPL5 LIPT2 LSMEM1 MAGED2 MAP4K1 MARS2 MATN4 MC4R MOCS3 MROH2A MTRF1 MYZAP NAIF1 NKX2-1 NLE1 NLRC3 NPTX1 NRN1L NUCB2 OTX1 OXGR1 PARM1 PARP9 PARPBP PCSK2 PIGB PIK3AP1 PMCH POLQ POPDC3 PPEF1 PRIM2 PRIMA1 PRKG1 PTGER2 PTPN20 PYM1 RAB11FIP1 RAD18 RBM47 RCN1 REEP4 RLN1 RNASE6 RRAD RSPO3 SAG SCGN SDCBP2 SGK2 SIAH3 SLC12A1 SLC25A35 SLC5A7 SLCO4A1 STRA6 SYCE1 TACR3 TBC1D10C TG TGFBR3L TLE6 TMA16 TMEM168 TMEM74 UPK3A UPRT USH1C VAX1 ZIC4

Column: NIHMS1734801-supplement-1734801_Supp_table.xlsx-5B-Hypothalamic_Pomc_and_ARH_Neuron
Caption: at WiCell confirmed normal karyotype of all donor lines. Donor meta-data are included in **Supplementary Table 1A**
Genes (109): ABCG8 ACER1 AGER AIM2 ALPK3 ANO7 AREG ARHGEF37 ARID3B BEST1 BPIFB1 CCDC150 CD27 CD28 CD44 CDHR2 CDK15 CELA2A CES4A CITED1 CLDN3 CYP19A1 CYP24A1 EGFL8 FAM221B FBXO43 FOXC2 FRK FSD2 GARIN1A GDPD4 GPR151 GPR179 GPR50 HAS1 HES3 HTR2B IHH IKZF3 IL2RA IMPG2 INSRR ITPKB JSRP1 KCNN4 LAMB3 LAT LPCAT1 LRRC39 LRRN4 LTB LY6G6F MAPK13 MCM10 MMP9 MOV10L1 MTFR2 MYH4 MYOZ3 NAA11 NAT1 NRL OCM OPN1MW OPRM1 OSCAR P2RX3 PAH PCDHA4 PDE6A PDZD9 PNLIPRP2 POLH POMC PROCA1 PROKR1 PRR22 PRR29 PRSS57 PTGIS RAB44 RBM46 RGN RRAD SBSPON SCARA5 SCGN SEMA3F SERPINB5 SKA3 SLC38A8 SLC43A1 SLC6A19 SNAI1 SPATA32 SPDEF SSC5D SYCE1 TBX3 TERT TRAF3IP3 TTLL6 TTLL9 TULP2 TWIST2 VSIG1 ZAN ZDHHC22 ZSCAN20

Column: NIHMS1734801-supplement-1734801_Supp_table.xlsx-5B-Hypothalamic_Qrfp_Neuron
Caption: at WiCell confirmed normal karyotype of all donor lines. Donor meta-data are included in **Supplementary Table 1A**
Genes (139): ABHD18 ANKRD1 ARHGAP36 BRICD5 BTC C1QL3 C1QTNF5 CAGE1 CAST CCDC117 CCDC169 CCDC60 CCDC81 CHRDL2 CHST7 CIDEA CIDEB CKMT2 CNGA3 COL2A1 CPXM2 DCDC2B DHDH DHFR DNAH10 DYNLT5 ECHDC3 ENO4 ERAP1 F2RL2 FAM181A FEZF2 FSTL3 FUT4 GADD45A GARIN5A GAS1 GAST GCK GEM GLIPR1 GP5 GPR27 HCRTR1 HPGDS HSD17B2 HTR1D ITGB1BP2 KATNAL2 KCNK12 KLHL41 LAMA3 LHFPL1 LHX9 LRGUK MCEMP1 MCIDAS MELTF MMP9 MYH2 MYL7 NEU3 NGB NMB NPC1L1 ODAD3 PALB2 PALLD PAPOLB PARP16 PAWR PDE11A PGAP3 PHACTR2 PI16 PKD2L2 PLAGL1 PLEKHF2 PLEKHG2 PLSCR5 POLD1 PRLHR PSTPIP1 PTPN13 PTPRO QRFP RAB29 RAD54B RASGRP4 RBAK RDH10 RETN RFX2 RFX4 RNASE6 RRAD S100A4 SCRN2 SDR42E1 SEC14L3 SESN2 SKAP1 SLC10A3 SLC13A3 SLC25A45 SLC5A11 SNTG2 SOX14 STMND1 SYCP3 SYT15 SYTL4 TFAP4 THBS2 THSD4 TM4SF4 TMEM26 TMEM51 TMLHE TMPRSS4 TNFRSF11B TNFRSF1B TNFSF12 TNFSF13 TRHR TTC22 TWIST2 UBXN10 UCP2 UPK1B USH1C UXS1 VILL WDR31 WNT2B XRRA1 ZAP70 ZBBX ZSCAN20

Column: NIHMS1734801-supplement-1734801_Supp_table.xlsx-5B-Hypothalamic_Sst_high_Cartpt_Galr1_Neuron
Caption: at WiCell confirmed normal karyotype of all donor lines. Donor meta-data are included in **Supplementary Table 1A**
Genes (119): ACOT4 ACSS3 ADAMTSL3 AMBN ANGPT1 ANGPTL1 ANKMY1 AQP1 ARHGAP4 ARHGEF16 ASTE1 ATP1B4 BPIFB3 BRCA1 C1QTNF7 CABP4 CAPS2 CCDC89 CCKAR CCL28 CD70 CIDEB CISH CLDN22 CNGA3 COL12A1 CPA4 CYB5R2 DDX4 DLEC1 DMC1 DNAAF19 DUOX1 EHHADH EID3 EPB41L4B EPS8L2 EXOC3L4 FAM162B FEZF1 FGL1 FNDC7 FSCN2 GABRQ GALR1 GHR HSF5 IDO1 IFI35 IFITM2 IL12A INSL5 IQCF5 ITPKB KCNK7 KLHL41 LRRC23 LTA MAPK15 MARVELD3 MASTL MC4R MPL MSLN MYD88 NFAM1 NGB NR0B1 NXNL2 ODAD2 OPTC PCDHGA8 PDLIM5 PGF PIGW PKIB PLEK2 PNLIPRP2 POPDC1 POU2AF1 PRDM8 PROKR2 PRRT4 PRTN3 RAX RIBC2 RSPH14 RXFP2 SDK1 SEC14L3 SERPINF1 SFRP2 SLC13A4 SLC25A43 SOCS1 SST STAT5A STK26 SYDE1 TFPT TMEM255A TMEM89 TMPRSS9 TNXB TOPAZ1 TRPV6 TSHR TSSK6 TTC22 TTPA UBA7 UHMK1 UNG VWCE WNT2B ZIC5 ZP3 ZSCAN2 ZSCAN25

Column: NIHMS1734801-supplement-1734801_Supp_table.xlsx-5B-Hypothalamic_Sst_low_medium_Neuron
Caption: at WiCell confirmed normal karyotype of all donor lines. Donor meta-data are included in **Supplementary Table 1A**
Genes (140): ANGPT1 ANGPTL1 AQP6 AREG B3GNT4 BBOX1 BPIFB1 BTG4 C2CD4B CACNA1S CAPSL CCDC170 CCDC187 CCDC73 CCL22 CD5 CGA CKMT2 CLCA1 CLRN2 CMKLR2 COL6A5 COL6A6 CPA4 CRHR2 DAPL1 DCT DNAAF1 DNAJB7 DNMT3L DPEP2 DUS4L EAF2 EFHB ERN2 ESR1 ETV4 EVPL F2RL3 FANCA FBXL13 FSIP1 FUT4 GABRG3 GALNT12 GARIN2 GAST GLT8D2 GNB3 GOT1L1 GPR179 GSTM2 IL1R2 INSL5 IQCK ITPRIPL1 KIF24 KLHL41 KLRG1 KRT4 KRT40 LAX1 LIPH LRP2BP LY75 MAB21L2 MALL MANSC4 MAP3K15 MARVELD3 MCMDC2 METTL21C MROH8 MSMP MYBPHL MYL7 MYO1H NAT2 NEK2 NEURL3 NKX2-4 NMUR2 NPBWR1 NR0B1 NUGGC OMP P2RX2 PCDHGA10 PI16 PLAC8 PLET1 PPM1J PPP1R17 PROCA1 PRRG4 PRSS57 PTPN22 RASEF RETN RGN RSPO4 S100A3 SATL1 SCGN SDK2 SEC16B SIX6 SLC24A1 SLC38A8 SLC4A11 SNX9 SP7 SPAG8 SPATA9 SPDEF SSTR5 SVEP1 SYTL3 TAAR2 TBX19 TCEAL7 TDRD5 TEX26 TG TJP3 TMCO4 TMEM150B TMEM255B TNFRSF10B TNK1 TRAF3IP2 TRIP13 TSHR TULP2 TYRP1 UCP2 WNT1 ZAR1 ZBBX ZC3H3

Column: NIHMS1734801-supplement-1734801_Supp_table.xlsx-5B-Hypothalamic_Sst_medium_Cartpt_Neuron
Caption: at WiCell confirmed normal karyotype of all donor lines. Donor meta-data are included in **Supplementary Table 1A**
Genes (120): ABCA13 ADAMTSL3 AGBL2 AGRP ANGPT1 ANO2 ARHGEF39 ARTN ATP7B B4GALNT2 BORA BPIFC BTNL2 CACNG8 CAPS2 CATSPER4 CCDC38 CDC42BPG CDHR2 CEP55 CFTR CMKLR2 CMTM8 COL12A1 COL23A1 DHDH DPYS F12 F2RL3 FAM162B FAM229A FBP2 FCGBP GALR1 GHR GPAT2 GSDMA GUCA1A HS3ST6 IFI44 IL17RE IL36R IMPG2 IRF7 KCNH8 KIF27 KIF2C KLHDC7A KLHL33 KLKB1 LCK LCN2 LRRC46 LTA MAP3K19 MAP7D3 MELK MYH2 NCAPG NDC80 NMRK2 NPVF NR0B2 OAS3 ODF4 OOEP OPRM1 OTP P2RX5 PCDHB10 PGPEP1L PIF1 PIPOX PKDREJ PKIB PLA2G4B PLCZ1 PLIN5 PNLIPRP2 PPP1R42 PRDM8 PROCR PRR19 PRRG4 PTH2R PYM1 REG4 RHO RIBC1 RLN1 RNF183 SERPINA11 SFRP2 SFRP5 SLC5A12 SLC6A19 SOST SOX3 SPEM1 SPINK8 SST STAT4 STAT5A STK26 STPG2 TCF23 TEKT1 TFAP2D TMCO4 TMEM89 TNFSF8 TOPAZ1 TRAF3IP2 TRIM15 TROAP TSKS TSSK6 TTLL10 ZP1 ZPBP

Column: NIHMS1734801-supplement-1734801_Supp_table.xlsx-5B-Hypothalamic_Th_Tac1_Ghrh_Vmat2_lowand_GABA_Neuron
Caption: at WiCell confirmed normal karyotype of all donor lines. Donor meta-data are included in **Supplementary Table 1A**
Genes (139): ACOT12 ADAMTS18 ADAMTSL2 ALDH1A3 AMHR2 ANGPTL4 ANKEF1 ANO1 AP1S3 ARHGEF16 ARHGEF37 AURKC AWAT2 BEND3 BHLHA9 CACNG4 CACNG5 CCL17 CD276 CDCA4 CDH23 CENPN CFAP57 CHODL CHRNA3 CITED4 CLCN6 DACH2 DBF4 DDC DISP1 DNASE1L1 DRD2 ECEL1 EPB41L4B EPHX3 F2RL2 FIGNL2 FOXD1 FOXO4 FOXS1 FSIP1 FUZ GABRQ GAS1 GCH1 GFRA1 GHRH GIPC2 GLRA1 GPR173 GPR3 GUCY2F HDAC8 HIGD1B HMG20B HPS1 IER5L IL17RB JPH2 KCNH6 KISS1R KLHL3 KRT20 KY L3MBTL1 LCMT2 LGR6 LMOD1 LPAR2 LRRC2 MAP3K14 MARVELD1 MEI4 MMP25 MOK MYPN MZF1 NAALAD2 NAB2 NEIL1 NEURL2 NHS NRL NUDT12 NXNL2 OPLAH OPRD1 PALB2 PARP14 PCDHA4 PDE4C PLA2G4D PMS1 POPDC2 PRDM10 PRIM1 PRLHR RASD1 RBAK RGS5 RNF43 RPS6KA3 RTBDN RTP1 SAP30 SCUBE2 SDF2L1 SEC31B SERINC2 SERPINA9 SH2D1A SIRT5 SLC23A1 SLC46A3 SLC5A11 SMAGP SMIM17 STK33 STPG1 SYCE1L TAC1 TDRD5 TH THBS4 TM4SF5 TMPRSS7 TMPRSS9 TNNT3 TRPC5OS TRPV6 TSPO2 TTLL6 TUBA8 TXLNB USH1C VCPKMT VSIG2 VSIG8

Column: NIHMS1734801-supplement-1734801_Supp_table.xlsx-5B-Hypothalamic_Trh_high_Adcyap1_Cartpt_Neuron
Caption: at WiCell confirmed normal karyotype of all donor lines. Donor meta-data are included in **Supplementary Table 1A**
Genes (136): ACOT12 AGBL1 AKNAD1 ANG APOA2 APOBEC2 AQP6 ARMCX6 ASF1B ASIC4 ATP7B BCL7C BMX BPIFC C2CD4B CARTPT CBLN1 CBLN2 CCDC116 CD164L2 CD96 CDHR2 CENPO CIART CIMIP2A CLCA1 CRYBB1 DDO DIO3 DNASE1L2 EARS2 ECT2L EVA1B EYA4 F2 F2RL2 FADD FAM131C FAM162B FGD5 FGF18 FZD4 GADL1 GALNT4 GALR1 GBP5 GHRH GHSR GLI1 GPR6 GYPC HOXA4 HTR1B IFIH1 INSM2 IP6K3 KBTBD12 KCNJ14 KCNK7 KDM4D KL KRT17 KRT19 KRTCAP3 LRRC36 MANBA MAP3K15 MARVELD2 MEIG1 MELTF MOCOS MPZL3 MST1R NANOS2 NFKBIL1 NGB NMRK2 NXPH4 OMD OMP ONECUT1 OOEP OTP PAH PAPPA2 PBXIP1 PCDHGA10 PEMT PFKFB1 PLA1A PLA2G5 PLET1 PON3 POPDC2 PPP1R17 PPP1R42 PRLHR PTGER3 RASSF6 REG4 RGN RSPH14 RTP2 SALL3 SEC31B SFRP5 SIM1 SIM2 SLC10A7 SLC15A5 SLC22A7 SLC24A1 SLC34A3 SLC4A11 SLC5A9 SMOC1 SNAI2 SSTR5 STPG1 STRA6 TCEANC TEAD1 TICAM1 TMEM202 TMEM52 TMPRSS11D TNNT2 TRH TRMO UCN3 UNC13D UTS2B WNK4 ZFP42 ZIC5 ZSCAN20

Column: NIHMS1734801-supplement-1734801_Supp_table.xlsx-5B-Hypothalamic_Trh_low_Neuron
Caption: at WiCell confirmed normal karyotype of all donor lines. Donor meta-data are included in **Supplementary Table 1A**
Genes (141): ACTRT2 ACTRT3 ADAMTS19 ADCYAP1 AMPD1 ANGPT1 ANKRD2 ASB4 ATP23 ATP6V1C2 BCO1 C2CD4D CABP5 CACNA1S CACNG8 CALCR CBLN2 CCDC150 CCDC169 CCDC38 CCER2 CDC42EP5 CDHR2 CHMP4C CHST9 CIMIP2A CIMIP2B CNGA2 CNN1 COL4A4 COL6A5 CPN1 CR2 CRB1 CRHR2 CYB5R2 DKK1 DPEP1 DPYS DRC10 DTHD1 DUSP5 EFHC1 ERG ESPNL FAM229A FBXL13 FBXO17 FGA FIBIN FOXR2 GABRR2 GLRA3 GPATCH3 GRHL3 GSTM2 GTF2A1L GUCA1A HCRTR1 HS3ST3A1 HSF4 IGSF5 IL1R2 JPH2 KCNK18 KIF12 KRT17 KRT7 LAMB3 LRRN4 MALL MANSC4 MAP3K6 MAPK13 MEP1A METTL24 MOGAT1 MRGPRE MSX2 MYH6 MYL7 MYO18B NBEAL2 NRG4 NRN1L NUDT12 NXPH4 NYX OMP OTOG PAH PCDHGA6 PCDHGA9 PDCL2 PDE6A PDZD7 PGPEP1L PHEX PIGB PIK3AP1 PKD1L3 PKDREJ PLET1 PRSS53 PTH1R PTH2R PTX4 SAMD3 SCARA5 SFRP5 SIM1 SIM2 SLC12A1 SLC24A1 SLC30A8 SOX3 SPATA32 SPDEF SPTA1 STAG3 STK31 THBS4 TIFAB TJP3 TMEM239 TNFRSF9 TRH TRIM14 TSSK6 TTC29 TULP2 UCN3 UNC13C UTS2B VAV2 VILL VWCE WNT16 XCR1 ZAN ZIC4

Column: NIHMS1734801-supplement-1734801_Supp_table.xlsx-5B-Hypothalamic_Trh_medium_Neuron
Caption: at WiCell confirmed normal karyotype of all donor lines. Donor meta-data are included in **Supplementary Table 1A**
Genes (130): ACER1 ACER2 ADAM33 ADAMTS18 ANKEF1 APOBEC2 AQP6 ARHGAP24 ARHGEF16 ASB2 ATP6V1C2 B3GNT6 BEST1 BRIP1 C1QTNF6 C2CD4B CALCR CAPS2 CARF CCDC78 CCR7 CENPI CES5A CLCA1 CMKLR2 COL13A1 COL6A1 COL6A5 COL6A6 COL9A1 COXFA4L2 CPA6 CR2 CREB3L3 CRHR2 CSRP3 DES DIO3 DNMT3B DOK3 EID3 EMILIN1 ENPEP EPS8L2 EPSTI1 ERICH3 ESM1 FANCD2OS FBLN1 FGF23 GABRR2 GALR1 GCK GNMT GPER1 GPR6 GRHL3 GULP1 GZMM HES7 HSF2BP HTRA3 IFRD2 KANK4 KCNMB3 KDM4D KIF14 KIF27 KRT17 LAMC2 LLGL2 MAB21L2 MAEL MASTL MEI4 MEOX1 MFNG MUTYH MYL7 MYLK4 MYO1A MYOM2 NFKBIL1 NGB NHS NLRC3 NMI NMS NODAL NPB NSUN7 NUDT15 NXPH4 OLAH OOEP OTP PKD1L2 POLD1 POLH POU2AF1 PPEF1 PTGER1 RAG2 RMP64 RSPH14 SCN11A SEC14L3 SIM1 SIM2 SLC13A3 SLC18A1 SLC24A1 SLC25A43 SLC44A4 SNX9 SPINT1 SSTR5 STC1 STYK1 TCEAL7 TJP3 TRAF5 TRH TTC16 UNC13D VSTM4 WNT1 WNT16 ZIC4 ZIC5

Column: NIHMS1734801-supplement-1734801_Supp_table.xlsx-5B-Hypothalamic_Vglut2_Col9a2_PVH_Neuron
Caption: at WiCell confirmed normal karyotype of all donor lines. Donor meta-data are included in **Supplementary Table 1A**
Genes (141): ABCD1 ACCS ADAMTS6 AGT ALDH1A2 ALG8 ARHGEF33 ATP13A4 AURKC BLOC1S3 BMAL2 CAPN6 CCDC150 CCNB2 CD300LF CD70 CELSR1 CFAP221 CNGB3 COL9A2 CYB5D1 CYBRD1 DCDC2B DHX58 DISC1 DNA2 DRC5 DSC2 DUOX2 ECHDC2 ENTPD2 EPN3 ERN2 ESCO2 ESR1 EVA1A FAM181B FANCB FBLN5 FBXW10 FCGBP FMO5 FNDC7 FRMPD1 GALNT12 GAS1 GBX2 GDF10 GJB6 GK5 GPR137B GRB7 GRXCR2 HCRTR1 HCRTR2 HGF HTR2B IFIH1 IMPA2 INSL5 JADE3 JRK KCNJ5 KIF26B KLHL15 KLHL33 KRTDAP LAMC2 LMX1B LOXL1 LPAR2 LRIG3 MAMDC4 MARVELD3 MASTL MC4R MCMDC2 MDFIC MGMT MMP11 MMP2 MOGAT1 MSC MVP MYH7 MYL6B MYO1H NPSR1 NR5A1 NUDT6 NWD1 OBSCN OMD PAOX PAPLN PARVG PCDHA8 PCDHB15 PCDHGA12 PDE6A PDGFRL PHOSPHO1 PIGW PLD2 PLEKHD1 PLEKHG4 PLEKHN1 PRDM12 PRDM13 PRDM5 PTGER2 PTGIS RASL12 RHO RNF225 SH2B3 SLC13A5 SLC22A4 SLC25A47 SLC26A3 SLC67A1 SMIM3 SNTB1 SP140 SSTR5 SUGCT TBC1D10C TIFA TINAG TNFSF13B TOM1L1 TOP3A TRMO TSTD1 UBAP1L WDFY2 WNT9A ZAN ZAP70 ZBTB3 ZSWIM5

Column: NIHMS1734801-supplement-1734801_Supp_table.xlsx-5B-Hypothalamic_Vglut2_A_Neuron
Caption: at WiCell confirmed normal karyotype of all donor lines. Donor meta-data are included in **Supplementary Table 1A**
Genes (141): ABHD12B ACSS3 ACTRT3 ADAMTSL1 ADRA2B AGT BCL2L15 BICC1 BTLA CACNA2D4 CAPN3 CCDC17 CCDC78 CD38 CD84 CEBPB CECR2 CHDH COL1A1 COL20A1 CORIN CRYBB3 CTXN3 DDO DKK2 DMC1 DMRTA1 DNASE1L2 DOK7 DSC3 E2F2 ECHDC3 EDARADD ENKD1 ENTPD2 EPN3 ERN2 ETNPPL FAM117A FAM219A FAM43B FAM89A FFAR2 FOXO3 FSTL3 FZD10 GCKR GJB6 GNB1L GPATCH3 GPNMB GRID2IP GRM1 GRM2 GTF2A1L HCN4 HEYL HMOX1 HPS5 IL20RA IMPG2 ING2 ITPKB JADE3 KBTBD8 KCNJ12 KCNJ14 KLHL15 KLHL33 KRT84 KSR1 LACC1 LEF1 LRIG3 MAN2B2 MDFIC MOGAT1 MR1 MRGPRE MST1R MYH1 MYO1F NCMAP NDE1 NEIL1 NEK11 NEXN NLRC4 NOX4 NOXO1 NPPC OPN1SW OXGR1 PAQR6 PCDH1 PCDHA1 PCDHGA11 PCDHGA12 PCSK6 PDE3A PEMT PHYHD1 PLEKHD1 PLSCR1 PODXL2 PRKCH PTPN3 RAB38 RAMP3 RASSF6 RASSF8 RBM20 RGSL1 RHBDD1 RIBC1 SAMD3 SASH3 SCUBE2 SEMA3F SGK2 SGSH SHQ1 SIX5 SLC11A1 SLC13A5 SLC15A3 SLC25A45 SLC67A1 SPAG5 SYNPO2 SYT14 TCF7L2 TLCD1 TMC6 TRAIP TRIM16 TTC24 TXNRD3 VPREB3 VSIG2 WNT9B

Column: NIHMS1734801-supplement-1734801_Supp_table.xlsx-5B-Hypothalamic_Vglut2_A930013F10Rik_Pou2f2_Neuron
Caption: at WiCell confirmed normal karyotype of all donor lines. Donor meta-data are included in **Supplementary Table 1A**
Genes (135): ACAP1 ACTR5 ADAMTS15 ADCY10 ANKRD23 AP1G2 ARHGAP22 ARSJ ATP8B3 AVIL BCL3 BTLA C2CD2 C2CD4D CAPN12 CATSPERZ CCDC125 CCDC166 CCDC62 CCR9 CD300LF CDC14B CECR2 CHEK1 CLCA1 CLIC6 CLSPN CMKLR2 COL27A1 COL6A2 CPXM1 DBX2 DDI2 DDX4 DNASE1L1 DOCK8 E2F7 ENO4 EPB41L4B FAM161A FGF6 FIGN FOXP4 FREM3 GALNT3 GCKR GLRA3 GRID2 GRID2IP GRIN2A HCN2 HOXB1 IKZF4 IRAK4 ITGAL KCNJ6 KCTD11 KIF16B KLHL18 LPXN LRRC32 LRRC39 LRRC43 LY75 MAD1L1 MARVELD1 MCTP2 MREG MSLN MYH14 MYO1A MYO5C NEXN NKD1 NMUR2 NPM3 NR5A1 NXF3 PARP12 PARP9 PCDH1 PDE4C PKDCC PKMYT1 PLCZ1 PLEKHM1 PLEKHO2 PLIN5 PML POLL POU2F2 PPL PRSS27 PSMA8 PTGDR PTGIS PTPN4 PTX4 RARG RASSF10 RBL1 RECK SDK2 SERINC4 SESN2 SFRP4 SGSH SKIDA1 SLC23A1 SLC5A11 SLC9B1 SLITRK6 SLX4 SPEM1 STOX1 SYNE4 SYT14 TEX22 TFCP2L1 TIGD4 TLR6 TMC2 TNFRSF11A TOP3B TRMT44 TRPM6 TSHZ2 TTN VANGL1 VRK2 WNT3 YPEL4 ZFP69 ZKSCAN2 ZSCAN2

Column: NIHMS1734801-supplement-1734801_Supp_table.xlsx-5B-Hypothalamic_Vglut2_Bdnf_Gad1_Neuron
Caption: at WiCell confirmed normal karyotype of all donor lines. Donor meta-data are included in **Supplementary Table 1A**
Genes (132): ACAD10 ADAMTS14 ADAMTSL3 ADGRD1 AJUBA ALDH1A3 ALDOB ALPK1 ANKRD35 ARHGAP22 ARHGEF16 B4GALNT2 BBOX1 BCL2L15 BSPH1 BTNL9 CACNG7 CAPN6 CCDC169 CCER2 CCL17 CD74 COL18A1 COL5A1 COL6A6 COL8A2 CSF2 CSNK2A2IP CUZD1 DNAH10 DNAH2 DNAH5 EGF EMILIN2 EVX1 FAM47E FAT2 FGF23 FHL5 FOXD4 GBX2 GDNF GIPR GK5 HAAO HHIPL2 HTR6 IDO2 IFRD2 IL12RB1 KCNJ5 KCNK4 KIF14 KLB KLKB1 KRT19 KRT84 LHX9 LIPH LPAR2 LRRC2 LRRD1 LY6G6D MANSC1 MATN3 MBNL3 MC1R MELTF MGAT4B MIXL1 MMEL1 MMRN1 MTBP MYBPC3 MYBPHL MYH1 MYH15 MYOD1 NAT8 NEK5 NEU3 NFKB2 NKPD1 NLRC4 NOXO1 NR4A3 OLR1 P2RY1 PDGFRL PNLDC1 PNMA5 POPDC2 PTX3 PTX4 RAD18 REEP4 RORC RTP1 RUNX3 S1PR2 SESN2 SLC15A5 SLC24A4 SLC44A3 SLC45A2 SLITRK6 SPX TAF4B TCEA3 TCF7L2 TIPE2 TMC6 TMEM114 TMEM202 TMEM232 TMEM240 TMEM45B TNFRSF11A TNFRSF13C TNFRSF4 TNNI1 TRIB3 TTLL8 TULP2 VAV2 VILL VIPR1 VWA5B1 WFDC9 XYLT1 ZAP70 ZIC2

Column: NIHMS1734801-supplement-1734801_Supp_table.xlsx-5B-Hypothalamic_Vglut2_Cck_2AG_AEA_Npr2_Npy1r_Neuron
Caption: at WiCell confirmed normal karyotype of all donor lines. Donor meta-data are included in **Supplementary Table 1A**
Genes (135): AANAT ABHD12B ADAM30 ADRA2B ALX1 ANKRD66 ANO5 AOC1 AP5B1 APOL6 ARSJ BDKRB1 BHMT2 BPIFB6 BTNL2 C2CD4D CCDC158 CCDC180 CCDC33 CCDC70 CCNA1 CDCP1 CFAP77 CFHR1 CLEC12B COL26A1 CST8 CWH43 DND1 DPYS DRC7 DRD5 DYNLT5 ECT2L EPN3 ERG ESPNL FABP2 FAM170A FAM216B FBXO43 FGA FOXN1 FOXN4 GARIN1A GARIN4 GAS2L2 GBX2 GHRHR GJB3 GLIPR1L2 GMNC GPAT2 GPR171 GPR4 GRHL2 GRID2IP GRM4 HOXD11 HS3ST3A1 HS3ST3B1 HSPB7 IGSF9B IL33R ISL2 KLK15 KLK4 KLK7 KRT13 KRT7 LEF1 LHB LPAR3 MSGN1 MYBPHL MYH2 MYOM3 NAT1 NME9 NOS2 OLIG3 P2RX2 PATE2 PAX3 PI15 PKDREJ PM20D1 POMC POU2AF1 PRKCH PRRX2 PSAPL1 PTCH2 PTPN3 RASAL3 RAX RGS9BP RILP RPH3AL SCEL SH2D1A SH2D2A SH2D7 SHOX2 SLC25A21 SLC29A1 SLC2A7 SLITRK6 SOST SOX13 SPACA4 SPAG17 SPATA3 SYNPO2 TCF23 TCF7L2 TDRD1 TEKT3 TM4SF20 TMEM212 TMEM232 TMEM52 TMPRSS12 TRIM6 TSNAXIP1 TTC21A TTC29 TTLL6 UCP3 VAV3 VIPR2 WDR62 WDR72 WNT9B XKR9

Column: NIHMS1734801-supplement-1734801_Supp_table.xlsx-5B-Hypothalamic_Vglut2_Cnr1_Ninl_Rfx5_Zfp346_Neuron
Caption: at WiCell confirmed normal karyotype of all donor lines. Donor meta-data are included in **Supplementary Table 1A**
Genes (118): ABCA13 ABHD12B ACTL9 ADRA2B AGER AGXT ANGPTL3 ANKRD34C APLNR ARHGEF5 ASPRV1 B3GNT4 BTLA C9 CABP4 CALHM2 CARD11 CAV3 CCBE1 CCDC102A CCDC158 CCNB3 CD79A CDK6 CDT1 CNGA2 CRACR2B CUZD1 DBX1 DLL4 DSCC1 DUOX1 EFCAB12 EID3 FAM170A FAM50B FAT2 FOXC2 FOXN4 FZD10 GALNT12 GAN GCKR GPR143 GPR151 GSTA3 HEATR9 HNF1B IFI44 IFNLR1 IMPA2 KAZALD1 KLHL15 KRT26 LGR6 LPIN3 MALL MAP3K8 MARCO MEIOC MOB1A MROH2A NCMAP NODAL NR5A1 NR5A2 NT5DC1 OTP P2RX3 P2RX5 P3H2 PCDHA4 PCDHB15 PCDHGA2 PCDHGA8 PCDHGB7 PDE6C PEAR1 PM20D1 PPM1N PPP1R3A PRDM1 PRR22 PRSS55 PTGER1 RAPSN RASEF RNF183 RSPH6A SCN10A SERPINB7 SH2D1A SLC9C1 SLCO4A1 SPAG11B SPATA9 SPEM1 SSH1 SUCNR1 SUSD5 SYTL4 TAP1 TAS1R1 TBX1 TCEAL7 TGFBR3L TLCD2 TNXB TRIM68 TRIM71 TTC24 UBASH3A VSIG2 WFDC5 WNT10A WNT16 YBX2 ZPBP

Column: NIHMS1734801-supplement-1734801_Supp_table.xlsx-5B-Hypothalamic_Vglut2_Cnr1_Npr2_Cacna1h_Neuron
Caption: at WiCell confirmed normal karyotype of all donor lines. Donor meta-data are included in **Supplementary Table 1A**
Genes (142): AARD ABCA4 ABHD15 ACTC1 ACVR1C ADAMTS19 AGTR2 AMIGO2 AMIGO3 ANO5 AOC2 ASPDH AVPR1A BCO1 BEND7 BMAL2 BTBD8 CAPN12 CAPN3 CATSPERZ CCDC33 CD164L2 CDKL4 CEACAM20 CENPI CNGA4 COL6A6 CRLF2 DIO3 EMILIN1 EPS8L1 ERN2 ESPNL ETNK2 EXOC3L4 FAN1 FANCI FBXL8 FBXO17 FBXW10 FEZF1 FFAR2 FITM2 FOXD2 GCNT3 GDF11 GDPD4 GIPC2 GLRA1 GPR150 GPR151 GPR173 GPR4 GRID2IP GZMM HLCS HNF1B HNF4G HOXD11 HSD17B1 HSF4 HTATIP2 HTR1D IDO1 IL17RC INCA1 INHBA ITPR3 KANK4 KCTD16 KLKB1 L3MBTL4 LAMB3 LCA5L LOXL2 LRFN2 LRRN4CL MC3R MCMDC2 MMP9 MRC2 MSC MSLN MYADML2 NLRC3 NMBR NPFFR1 NPTX2 OXSM PARP9 PCDHB15 PCDHGA12 PKHD1 PLAC8 PLEKHG4 PLET1 PLXDC1 POPDC2 PPP1R42 PRR5 PRTN3 PSTPIP1 RBP3 ROM1 RTP1 RTTN S100A4 SAMD3 SBSPON SCTR SCUBE2 SDCBP2 SERPINB11 SH2D4A SHROOM1 SLC1A6 SLC22A3 SLC25A47 SLC26A2 SLC3A1 SMIM22 SMPDL3B SOSTDC1 SPATA1 SPINT1 SPP1 TGM6 TMEM114 TNFRSF11B TNNT2 TTC21A TXNRD2 VSIG1 VWA5B1 WDR93 WNT5B XRRA1 ZDHHC22 ZIC5 ZSCAN2 ZSCAN20 ZWILCH

Column: NIHMS1734801-supplement-1734801_Supp_table.xlsx-5B-Hypothalamic_Vglut2_Gad1_low_Crh_lowand_VMH_Neuron
Caption: at WiCell confirmed normal karyotype of all donor lines. Donor meta-data are included in **Supplementary Table 1A**
Genes (120): ACBD7 ADCY4 ADRB3 AIPL1 AKNAD1 ANKRD2 ARHGEF16 ASPG B3GNT4 BATF3 BRS3 BST1 BSX C8G CCDC88B CCR10 CDHR2 CHRNB4 CKMT2 CMKLR2 CRHR2 CUZD1 CYYR1 DAPK3 DDO DNASE1 DSC2 DUSP5 ECT2L ENPEP EOMES ESR1 FAM217A FGF23 FIGNL2 FNDC11 FOXB1 FOXF1 FOXR2 FZD10 GARIN1A GHRH GJB2 GPR149 GPSM3 HMX3 HSF2BP HSF4 IHH IL27RA INSL3 INSL5 ISL2 ITGB7 JCHAIN KCNE3 KCNG1 KLHL33 KRT84 L3HYPDH LGALS3 LOXL1 LRRC36 MDH1B MEOX1 MGMT MGST2 MTNR1A MYH7 MYL7 NMRK2 NPW NR0B1 NR5A1 NYX OMP P2RX5 PCDHA7 PDE6C PLEKHG4 PNLIPRP1 POLH PPM1N PRDM13 PRR19 PTPN20 PTPN22 RAD51C RAPSN RETN RHBDF2 RIGI RNASE6 SCARA5 SCEL SCN11A SEC14L3 SFRP5 SLC12A1 SLC23A1 SLC25A43 SLC67A1 SP7 STPG2 TAT TBX19 TBX22 TGM6 TMC4 TMCO4 TNXB TRIM21 TRPM6 TTC16 UCN3 USH1C VSIG8 VWA3A XDH ZSCAN2

Column: NIHMS1734801-supplement-1734801_Supp_table.xlsx-5B-Hypothalamic_Vglut2_Gpr149_PVH_VMH_Neuron
Caption: at WiCell confirmed normal karyotype of all donor lines. Donor meta-data are included in **Supplementary Table 1A**
Genes (142): ADAMTS18 AGR2 ALPK1 AMHR2 AMIGO3 ANKRD7 AOX1 ASGR1 ASL ATP10A BGN BLK BMP4 CALHM2 CAV1 CFAP221 CHST14 CHST9 CLCA2 COL1A2 COL3A1 COL6A1 COL6A2 CPB1 CPT1B CPZ CTXN3 DHX58 DNASE1L2 EFEMP1 EGFLAM EMILIN1 FAS FERMT1 FES FGD3 FGF22 FOXC2 FOXD1 FOXO4 FZD10 GARIN2 GPR149 GRID2IP GTF2A1L GYPC HAVCR2 HENMT1 HS3ST3B1 HSF2BP HTRA3 IDO2 IGSF9B IL17RE INPP5D INTU IRF1 IRF5 ITGA5 ITGBL1 ITIH2 ITPKB ITPR3 JPH2 KCNE4 KCNK12 KCNK4 KLF5 KLHL20 LAMB3 LETM2 LIPE LOX LRRK1 MAP3K19 MC3R METTL15 MFAP5 MGP MSLN MXRA8 MYBPH NANOS3 NAPEPLD NEK8 NEURL2 NID2 NKPD1 NLRC3 NOXRED1 NT5E NUPR1 OGN OLFML2A PCOLCE PCSK9 PDIA5 PLCG2 PLCZ1 PODN PODNL1 POM121L2 PPARG PTGIS RBM46 REP15 RGS6 RGS9BP RIMS4 RNF217 ROPN1 SCN11A SHC3 SIX1 SLC26A4 SLC9A2 SP7 SPATS1 SPP1 SSTR5 ST14 ST8SIA6 STEAP1 STMND1 TBX15 TBX18 TEKT5 THADA THBD THEMIS2 TMEM119 TMEM238 TMEM269 TMPRSS7 TNNT2 TNS2 TRABD2B TRPM6 TWIST2 VCPKMT WFIKKN2 ZDHHC23

Column: NIHMS1734801-supplement-1734801_Supp_table.xlsx-5B-Hypothalamic_Vglut2_Hcn1_6430411K18Rik_Neuron
Caption: at WiCell confirmed normal karyotype of all donor lines. Donor meta-data are included in **Supplementary Table 1A**
Genes (127): ACR ADAM33 ADAMTS16 ADAT3 AGTR2 ALOX5 AMHR2 ANPEP AQP9 ARHGAP45 ASAP3 ASGR2 ATP10A ATP13A4 ATP6V1E2 B3GNT6 B3GNT7 BCAM BFSP1 BMP2 BTK CAPN6 CCDC142 CCDC78 CD300A CD84 CEMIP CENPN CEP135 CHRDL1 COL10A1 COL22A1 COL27A1 CRIP3 DCT DIAPH3 DLX6 DNASE1L2 DRAM1 DRD5 DYNLT5 EAF2 EDARADD EFCAB7 ERICH5 ESPL1 ESR2 ESRRB FBXL19 GARIN3 GINS3 GJD3 GLRA3 GPR156 GRID2IP GSDMD GTSF1 HCST HELZ2 HEYL HPS1 HSF2BP IKBKE INSM2 IRF5 JADE3 KCNK9 KIF2C KLF8 KRT17 KRTCAP3 KY LRRC18 LRRN4CL LY9 LYVE1 MAML1 MCMDC2 MEGF6 MFAP4 MSR1 MTMR11 MTNR1A MYH7B NAGPA NEFH NEU4 NKD2 NOX4 PATZ1 PEMT PHOSPHO1 PIWIL1 PLAU PLCB2 PPP3R2 PTPN18 RAB11FIP4 RAC2 RRH SCUBE2 SELPLG SHC4 SHCBP1L SHISA8 SLC16A3 SLC26A11 SMIM22 SNTG2 SNX9 SPAG5 SPTSSB SRPX STAR TEKT2 TIFA TMEM106A TMEM114 TPO TRAF3IP2 TRIM15 TTC34 TTLL4 TYROBP WDR93 WNT9B ZSCAN20

Column: NIHMS1734801-supplement-1734801_Supp_table.xlsx-5B-Hypothalamic_Vglut2_Morn4_Prrc2a_Neuron
Caption: at WiCell confirmed normal karyotype of all donor lines. Donor meta-data are included in **Supplementary Table 1A**
Genes (129): ABCA13 ACAP1 ADGRG6 ADRA2B ANO9 APOL6 ART3 ART4 ASF1B ASPRV1 B3GNT9 BARD1 BEST2 BHLHA9 BMAL2 BTC C3 CATSPERD CBX2 CCDC150 CCDC88B CCNA1 CCNA2 CENPI CLHC1 COL16A1 CORO6 CRYBB3 CXCL5 DCSTAMP DDI2 DDX11 DNAAF1 DRD2 DUOX2 EPS8L1 FAM181A FAM219A FANCB FERMT1 FGF6 FZD10 GDF11 GDNF GINS3 GNAT3 GPR141 GPR4 GRB7 GRM4 GSTA3 GTF2A1L HCN4 HIF3A HYAL1 IKBKE IL18BP IMPA2 ITGA10 ITGA2B ITGA5 ITGAE ITGAL ITGB1BP2 KCNRG KCTD11 KLC3 KLHL35 KRT28 KY LAMC3 LLGL2 LRP2 LRP2BP LRRC18 LRRN4CL M1AP MAMSTR MCMDC2 MEP1A MMRN1 MMS22L MOGAT1 MORN4 MOV10 MSH5 MSS51 MYH15 NRL NYX ODAD4 OLFML3 PIK3C2G PIP5KL1 PPP1R13L PRDM10 PRKCH PRKG2 PTPN3 RIBC1 S1PR2 SCNN1A SDR9C7 SELP SERPINB11 SFN SIT1 SLC18A1 SLC22A12 SLC25A35 SLC34A1 SLC5A12 SLC8B1 SPO11 SPTA1 STAC3 STAR STEAP1 SYNPO2 TCP11 TEAD3 TEX44 TLR9 TMC4 TMEM114 TMEM266 TNIP3 TRAF5 TTC29

Column: NIHMS1734801-supplement-1734801_Supp_table.xlsx-5B-Hypothalamic_Vglut2_Myt1_Lhx9_Neuron
Caption: at WiCell confirmed normal karyotype of all donor lines. Donor meta-data are included in **Supplementary Table 1A**
Genes (136): AAAS AARD ADAMTS15 ALPL AMHR2 AMT ANO5 ARHGAP19 ATP13A4 B3GALT4 C8G CACNG4 CASP7 CCNB2 CCNJ CD164L2 CD38 CDC45 CDH15 CDH23 CDH6 CDKN3 CENPH CENPL CEP85L CFAP70 CIDEB COL5A3 COX6A2 CRYBG3 DDI2 DNASE1L1 DOK2 DSC2 EDARADD EFCAB5 ETNPPL EXD1 FAM111A FAT4 FBLN1 FEZF1 GLI2 GPR179 GPR25 HEYL HTR1B IMMP2L ITGAE ITGAX KIF20A KLB KLF8 KLHDC7A KLHL21 KRT26 LGI4 LHX9 LIPH MCTP2 MED26 MEI4 MKS1 MTR MYCBPAP MYH8 MYO1H MYT1 NANOS2 NAPRT NEU3 NMBR NPM3 NUDT7 PAQR6 PARP16 PCDHA4 PCDHB15 PCDHGA7 PCDHGC3 PDPR PILRA PIWIL1 PKD2L2 PKMYT1 PLCD4 PLCG2 PLEKHD1 PPP3R2 PRDM12 PREX2 PRKCH PSTPIP1 PSTPIP2 PTRH1 RASSF10 RASSF8 REP15 RGS6 RUNX2 SACK1D SH2B3 SH2D4B SHOX2 SLC12A4 SLC13A3 SLC17A6 SLC26A6 SLC67A2 SLC9B2 SNX33 SPAG4 SPATA33 SPP1 SSH1 SYCP3 TEP1 TIGD5 TMEM132C TMEM215 TMEM243 TMLHE TNFRSF4 TNFSF8 TNNC1 TNNT1 TTC34 TXNRD3 USP43 VEGFC WDR27 WDR93 WNK4 WWOX ZCCHC4 ZIC5

Column: NIHMS1734801-supplement-1734801_Supp_table.xlsx-5B-Hypothalamic_Vglut2_Penk_Oprk1_Neuron
Caption: at WiCell confirmed normal karyotype of all donor lines. Donor meta-data are included in **Supplementary Table 1A**
Genes (111): ABCA6 ABCC12 ADGRG2 ANO7 APOBEC2 ARG1 ARHGAP45 ARHGEF16 ART4 ATP6V0D2 BDH2 BDKRB2 BTN2A2 C2 CACNG7 CAPN3 CAPN6 CASP8 CASS4 CCDC27 CCDC68 CD163 CD180 CD28 CD4 CD5 CENPI CEP128 CFAP73 COL15A1 CPT1B CRYGN CTSC CXCR3 CYP39A1 CYSLTR1 DDX4 DIO3 DNASE1L2 DOK3 DPPA4 DSG2 EBF2 EQTN EVPL FSD2 GNGT2 GPR132 GZMM HK3 HLX HPDL HSF5 IFIH1 IL16 IL21R KCNMB1 KIF15 KLHL15 KRT39 KYNU LILRA5 LPAR2 LRRC8B MAPKAPK3 MCM10 MCM8 MCM9 MKRN2OS MROH2A MROH8 MSH5 MYBPC3 MYO1F NFATC4 NOD2 NR1H4 NSL1 ODAD1 OXGR1 P2RY6 PCDHA8 PEX11G PKLR PLB1 POLQ RNF223 SFN SLC10A6 SLC44A4 SLC9B1 ST14 SYT14 SYT8 TBCK TFAP2B TFEC TLR7 TMEM71 TMPRSS12 TNNI3 TOR4A TRIM10 UPP2 UTS2R VAV1 VDR WDFY4 XDH XIRP1 ZFYVE9

Column: NIHMS1734801-supplement-1734801_Supp_table.xlsx-5B-Hypothalamic_Vglut2_Pgam_Snx12_Neuron
Caption: at WiCell confirmed normal karyotype of all donor lines. Donor meta-data are included in **Supplementary Table 1A**
Genes (137): ACTRT3 ACY3 ALDH4A1 ALDOB ALPK1 ANO5 AOC3 ARHGEF19 B3GALT4 CACNA2D4 CASQ2 CCDC159 CCDC171 CCNF CD164L2 CD84 CFAP206 CHDH CHTF18 CLIC3 COL24A1 COL26A1 COX6A2 CPNE9 CWH43 DAPK2 DOCK5 DPF3 DRAM1 DSN1 EFCAB5 ENO3 EOMES EPB41L4B ERBB3 FBLN1 FBN2 FGF7 FREM3 GDPD3 GRM4 GTF2A1L GXYLT2 HEG1 HHIPL2 HMGCS2 HRH2 HS3ST3B1 HTR1B HYKK IL12RB1 IL31RA INHBE INSL5 IQCJ KCNA3 KCND1 LRP2BP MAGEB16 MBOAT1 MDFIC MDH1B MED18 MEF2D METTL18 MGP MMP11 MOGAT1 MPST MSC MYH6 MYL11 MYOF NEK3 NME4 NR1H3 NT5E NUDT13 NXPE4 OPRM1 P3H1 PADI2 PCDHGC3 PDE8A PDK4 PDZD9 PGAM2 PHKA2 PIGB PIGR PIGW PKDCC PLEKHG1 PRDM10 PRKCH RAMP3 RASSF8 REL RGS16 RMND1 RNF225 ROPN1 RPS6KA3 RTBDN RUVBL2 SACK1D SACK1H SERINC2 SETDB2 SFN SGK2 SGPP2 SH2D4B SHC3 SHOX2 SHPK SLA2 SLC16A3 SLC24A4 SLC25A53 SLITRK6 SMAD9 SMCO3 SNX22 SNX9 SPATA33 SPIRE2 STK26 STOX1 TAF8 TFEB TIFAB TM6SF2 TMEM232 TMEM81 TNNT1 VGLL3

Column: NIHMS1734801-supplement-1734801_Supp_table.xlsx-5B-Hypothalamic_Vglut2_Prmt8_Ugdh_VMH_Neuron
Caption: at WiCell confirmed normal karyotype of all donor lines. Donor meta-data are included in **Supplementary Table 1A**
Genes (125): ACAP1 ADAMTS15 ADGRG6 AOX1 APOA2 ARHGEF33 ARHGEF5 ASL ATP10A ATP6V1G3 BAMBI BCL2L15 BCO1 BEST1 BMX BTBD8 C3 CABP4 CACNA2D4 CCDC33 CCDC60 CCDC73 CDC42EP5 CDH15 CENPK CFAP221 CHP2 CHRM5 CMKLR1 DDI2 DHRS11 DISP1 DNA2 DRC10 DSC3 DYTN EFCAB5 EGFL6 ELK4 EPGN EPHA1 EXD1 FAM181A FGF23 FGL1 FOXR2 GABRG3 GLP2R GNMT GPR149 GRM4 GUCY2F HIF3A HSBP1L1 HSF5 IBA57 IBSP IRF5 KCNK12 KCNK9 KRT39 LRRC36 LRRN4CL MAP3K15 MOB1A MTBP MYO18B MYZAP NLRC3 NOX4 NOXO1 NR5A1 NUGGC OLAH P3H2 PAQR6 PATL2 PCDHA1 PCDHB13 PCDHGA3 PIPOX PKHD1 PLA2G3 PLA2R1 PLEKHG4 PRKCD PRRT4 PTGIS PYCR1 QRFPR REC8 RHBDL3 RMP64 RNF39 RORA S100A3 SASH3 SH2D4B SHOX2 SLA2 SLC13A3 SLC17A6 SLCO4A1 SMC1B SMIM17 STARD6 STYK1 SVEP1 SYCP2 TCAF2 TCTN1 TEX15 TG THNSL2 TMPRSS6 TNFRSF8 TNFSF13B TPO TRPM6 TRPV4 VCPKMT VILL VWA5B1 YY2 ZSWIM3
